Paper: PMC13582432
Source: Rummagene, which extracts columns of genes from supplementary tables. Genes are given as human symbols even where the study used another organism, and not in the table's order.

Column: v1.xml-TABLE_2-Gene
Genes (10): APOLD1, ITGA8, ACE, WNT7A, ADAMTS1, PDGFRA, SDC3, GPR39, SOCS3, ADD2

Column: v1.xml-TABLE_6-Gene_name
Genes (10): SOCS3, ACE, PDGFRA, WNT7A, PSTPIP1, ITGA8, GPR39, ADAMTS1, APOLD1, SDC3
